Paper: PMC9281170 (part 5 of 10)
Gene lists read by software from the paper's tables and supplementary files (Rummagene). Names were converted to human gene symbols, whatever the organism studied; row order is not kept.

Column: 12859_2022_4817_MOESM5_ESM.xlsx-RankCorr-NK_cell
Caption: cell type and data set are provided in Additional files 1, 2, 3, 4, **5**  Additional file 5: Results of markers detection for HCA-PBMC dataset with sc2marker and other competing methods
Genes (5): PRF1 KLRF1 SPON2 KLRD1 GZMB

Column: 12859_2022_4817_MOESM5_ESM.xlsx-RankCorr-Mono
Caption: cell type and data set are provided in Additional files 1, 2, 3, 4, **5**  Additional file 5: Results of markers detection for HCA-PBMC dataset with sc2marker and other competing methods
Genes (8): CYBB FCN1 SERPINA1 CSTA NCF2 MNDA CLEC7A CFD

Column: 12859_2022_4817_MOESM5_ESM.xlsx-RankCorr-DC_cell
Caption: cell type and data set are provided in Additional files 1, 2, 3, 4, **5**  Additional file 5: Results of markers detection for HCA-PBMC dataset with sc2marker and other competing methods
Genes (9): FLT3 ENHO PKIB SLC4A3 FCER1A SCN9A DNASE1L3 SERPINF1 CLEC4C

Column: 12859_2022_4817_MOESM5_ESM.xlsx-RankCorr-CD8_T
Caption: cell type and data set are provided in Additional files 1, 2, 3, 4, **5**  Additional file 5: Results of markers detection for HCA-PBMC dataset with sc2marker and other competing methods
Genes (6): CD3G CD8B NCOR2 CD3E CD3D CD8A

Column: 12859_2022_4817_MOESM5_ESM.xlsx-RankCorr-CD4_T
Caption: cell type and data set are provided in Additional files 1, 2, 3, 4, **5**  Additional file 5: Results of markers detection for HCA-PBMC dataset with sc2marker and other competing methods
Genes (6): RPL30 CYBA NCOR2 IL7R LDHB LTB

Column: 12859_2022_4817_MOESM5_ESM.xlsx-CombiROC_B-Unnamed_0; 12859_2022_4817_MOESM5_ESM.xlsx-CombiROC_CD8T-Unnamed_0; 12859_2022_4817_MOESM5_ESM.xlsx-CombiROC_CD4T-Unnamed_0; 12859_2022_4817_MOESM5_ESM.xlsx-CombiROC_NK-Unnamed_0; 12859_2022_4817_MOESM5_ESM.xlsx-CombiROC_DC-Unnamed_0
Caption: cell type and data set are provided in Additional files 1, 2, 3, 4, **5**  Additional file 5: Results of markers detection for HCA-PBMC dataset with sc2marker and other competing methods
Genes (1024): CD37 CHRNA5 CDH9 SLC3A2 FGFR4 AIPL1 PRNP GPR171 SLC12A9 EPHB3 PTPRC TRPV6 SLC11A2 ADAM10 PARM1 CD1A TNFRSF21 ST6GAL1 PGRMC1 SLAMF6 HTR7 FCGR1A RAMP2 CD99 SDC1 PODXL2 SCN5A CXCR2 CD200R1 GGT1 SLC8A1 TPBG TNFRSF11A SELP HCAR2 CD3E C5AR2 KCNJ3 HNRNPU KITLG ZDHHC5 CNTN2 SCN4B XPOT CNNM2 FAM3B CCL19 CD9 FERMT2 THBD PDE4D SLC46A2 MRC1 FGF2 VWF HEG1 HCST ACVR2B LIF ABCG2 ITGA6 CALY ADGRG3 SLC51A CD22 IL12RB1 FCGR3A PF4 ADGRG6 OXER1 CD1B CD55 ITGA7 ADGRE5 CCR8 TNFSF11 TLN1 ATRAID IL18R1 GRIN2A SEMA4A KCNMA1 CD2AP CYSLTR1 HYAL2 CHRNA7 ITGA4 PTPRU ADGRE1 CD200 SERPINF2 CTF1 SIGLEC10 ACHE NCR3LG1 MR1 CACNG8 KCNA3 F3 IFNB1 NCR3 PLAT FGFBP1 CD247 PLXND1 LRP6 CD19 CYSLTR2 CORO1A WNT6 ERP29 IGLL1 ADGRD1 PSEN2 LAP3 DAGLA PLXDC1 ARHGEF5 C3AR1 CD86 IL23A SGCE ADGRG1 TNFSF4 FGFR1 IFNGR1 ADGRF3 COL25A1 NR3C1 PTPN3 ABCB1 SLC22A17 CD80 ROR2 CD79A CDH5 TNFRSF8 CD84 CAPN5 IL27 PLXNA1 IL33R NMUR1 GRPR TNFRSF4 ANO6 KLRC2 CD209 PEMT PDGFB CXADR IL1RAP CDH13 FFAR3 PTGER4 PIEZO1 ACVR1B F2R STRC SEMA6B PPBP EBI3 IL12RB2 NRP1 TNFRSF1A STK10 ACE CDH2 TACR2 CADM2 HTR2B SLC38A1 SCARA5 LPAR3 LPAR6 ITGAE B4GALT1 DDR2 NAMPT OR2A42 LAYN SLC7A5 LPL IDO1 SEMA4G IFITM1 F5 NTRK2 GREM1 PLAU SLC29A1 TSPAN32 SLC12A7 HSPD1 PANX1 GPI OR2B11 DSCAML1 GRIN2D UNC5A PDCD1LG2 CD4 PDCD1 ENTPD6 CEACAM1 NCAM2 TAS1R3 HAVCR2 KEL IL1RN CD83 CDH4 GSS NECTIN1 SIGLEC1 EPHB2 TNFRSF18 RGMA LGR4 PDGFRB ADORA2B OR56B1 PAM ADAM8 IL1R1 CMTM5 CD151 IFNAR1 NODAL CD1C NOTCH2 MIF EPHA4 GJA3 CLDN12 PDGFRA SLC29A2 TMEM102 EPHB1 PLG GJA4 IL6 LY6G5B PTPRO CCR4 SLAMF7 GPR19 THSD7A CRIM1 SCO1 CR2 ITGAX CDH7 CD8A RTN4RL1 HYAL4 GDF10 GLRB JAG1 FUT4 REG4 MSR1 EPS8 ACKR3 TGFB3 GPR18 GPRC5D TGFB1 RPS6KB1 ADGRA3 CD93 MFGE8 TTYH3 FCAR KLRC3 UMODL1 FCRL3 ANO5 ADGRA2 HSP90AA1 GDF9 ICAM2 CCR2 CORIN WNT4 GJB2 TLR3 HRH1 MAS1 CLIC4 TNFRSF9 C8B CNNM4 BEST4 TNR KIT LNPEP APLP1 PRR3 OR2A25 PCDH9 CRB1 IL2RG CEACAM21 CCR10 TMEM25 CXCL9 ITGA5 TRPV2 TGFBR3 MFAP3L CD1D TIMP2 PCSK6 GPLD1 CXCL12 ITGA2B EMCN GFRA2 CMTM7 ROCK1 OR10K1 ENTPD1 TNFRSF13C IGF2R INTU EDN1 ABCG1 RALA PDLIM2 GPR82 HPX FFAR2 RYK GPR174 IFITM3 ITGB3 NUP85 CCL25 LAIR1 CD47 IL17C BST2 PTGFRN IAPP NECTIN3 CRLF1 VIPR1 EFNA5 FZD4 ABCA7 ADORA1 SLC22A16 SIGLEC6 TNFRSF25 LPAR2 CXCL11 TENM2 ABCA1 CLEC12A LEPR KLRB1 ADGRE2 TMPRSS5 PLXNB1 CTSL SULF2 CLDN11 MME ESYT3 RTN4R PDGFA TENM1 CR1L GPR37L1 ITGAM GRM6 C1QBP APLP2 JAM3 ITGB7 S1PR2 TLR2 DAGLB CD46 FERMT3 SERPINB10 ATP1B2 APP IGF1R EPHB6 CEP290 IL6ST P2RY8 PLXNA3 SLC4A7 WNT5B AQP11 IL7 TNFSF13 CDON ACVRL1 SDC4 CCR6 FGFRL1 ABCC1 GPR183 CD70 SLC31A1 PDIA3 NRXN1 PVR ROBO4 QSOX2 SP1 P2RY12 CEL SUCNR1 LTA KIR2DL3 DSC2 LAMP1 CD79B LEP CD36 BSG ERBB3 CHRNB1 CCL27 SLC34A1 MRC2 GALR2 SLC16A8 GPR162 BOC GPR160 GPR15 CD6 FAS CCRL2 EZR GLDN MMP1 HMGB1 MS4A1 NCKAP1L MFAP3 CCL5 TNFRSF10B HSP90AB1 CDH15 LDLR PLXNA2 CD164 LY75 PTCHD1 ATP1B3 PLA2R1 CD48 KLRG1 BMP1 PROM1 TNFSF12 ENPP4 FZD5 HPN FZD1 TRAT1 NID2 S1PR1 PSEN1 PCDH17 ITGB4 CHL1 CD34 KLHL20 IL12A RET VSIR PLXNB2 NCR1 IL16 CDH3 SCARB1 CCL2 GRK5 GJC2 CRB2 FCER1A VN1R1 CELSR2 ANO9 PAQR4 GPRC5A PTPRM ADGRV1 HSPA5 CD44 THSD1 FBLN5 P2RY6 HMMR AIMP1 SERPINE3 CELSR1 SLCO3A1 CD276 ULBP1 GOLPH3 RAC1 P2RY14 NR4A2 SLCO4C1 TGFBR2 SEZ6L2 GPM6A IL2RA CCR9 LY9 DDR1 CLEC5A OLR1 CALR IGFLR1 GPR63 ENPEP ICOSLG XCR1 CDH20 LY6G6F STEAP4 ARNT2 OR51M1 CNR2 CMTM8 ATP6V0A2 CD24 FCER2 F7 SLC41A3 MUC16 NOTCH1 ENOX2 GPR157 SPN IL10RA P4HB GYPC PCDH7 MSN CD7 GRIK5 CTSD HSPA8 VLDLR IL1R2 KISS1R MCAM GDF11 C1QTNF4 CD38 SCUBE3 GABARAPL1 TNFRSF1B TGFA SEMA4D IL27RA CMTM3 ROBO1 SLC39A14 ITGA1 NGFR MIP CSF2RA NPTN BTLA PTPRK S100A9 IL18BP RAPSN CAST MSLN NRCAM GABBR1 DCBLD2 LSM1 CCL28 FCGR2B AMN BMP2 LTB CD163 IL24 BACE2 PDGFC PSTPIP1 OLFM1 POLR1G HRH4 ICOS TSHR CMTM4 PLAUR ENTPD5 FURIN GPR39 CD5 IL17RD AGTRAP CD3D GPR153 SLC29A4 CNRIP1 PECAM1 GPC4 CD2 SLC9A1 BMPR1A FGFR2 JAML TM7SF3 SEMA6C IRAK1BP1 VEGFA PCDHGA12 CLCF1 PEBP1 DSC1 VIPR2 CASR S1PR4 CEACAM3 KCNJ12 POMC NECTIN2 SLC6A1 CHRM3 CXCR1 TBXA2R CD28 SEMA6A IDE SYK CD14 COL6A2 CD274 CXCR5 RC3H2 IL2 RHBDF2 ITGA3 HSPA9 CLEC2D AGRN ATP6AP2 AAMP ADAM28 CNNM3 CD8B PTPRJ SLCO5A1 CCL4 PTGER3 RELL1 SLCO1A2 AOC3 IL10RB TREML1 TRPM4 OR10G3 CLPTM1 IL15RA CYBB VPREB1 CSF1R GLP2R ADGRE3 RHBDL2 GDI2 FLT4 LPAR5 ERBB2 CSF3R CD53 L1CAM LILRB4 GCNT1 PCDHGB5 NCOR2 SLC16A4 IFNG TMEM231 PCDHGC3 SLC12A6 PTAFR CD69 IL12B S1PR5 CELSR3 F11R FKRP SERPINE2 CXCL16 CD40 TRIP10 PDE4B PRSS8 GDF15 GPR150 ACVR2A ECE1 IL7R SEMA4C SLC4A1 ENG GPR84 CXCL14 ADA IGSF8 SCUBE1 NLGN2 SLC44A1 IL3RA NFASC CALCRL TNFRSF13B SEMA7A CDCP1 PTGDS PLPP1 SELL CD40LG SERPINC1 SLC6A6 CDH6 OCLN SCNN1D PGP ATP2B3 AREG LTB4R CD1E ERP44 DUOX1 TNFSF14 SLC22A1 IL18 MCOLN1 ATRN IL21R CD63 ITGA2 CTSB BMPR2 TNFSF9 FLOT2 MPZ CLDN7 CCR1 DSG2 CD72 CD81 TLR4 CD248 TREM2 LEFTY1 IL13RA1 STX2 C5AR1 LGALS1 PTGDR2 PLVAP SBDS GAB2 ANPEP SLC14A1 BACE1 CD99L2 GP1BA MILR1 ASIC1 SLIT2 CIITA NAALADL1 PLA2G1B IL17RC CNP DAG1 SIT1 SCNN1A STIM1 PRLHR TRPC1 SLC8B1 CMTM6 FPR2 PRKCA TMX3 CSF1 TNFRSF12A FLT1 GPR132 SLC2A1 AMOT DNER ITGA9 IL17RB IL15 PCDH12 FLVCR2 AMIGO2 SLC16A7 PLXNA4 PTPN11 PLXNC1 KLRD1 ALCAM MPP3 INSR CKLF IL18RAP GPM6B CD33 THBS1 GAS6 SLAMF1 TFRC MYOF MYO9B ITGB1 IL9R ADGRG5 GRIN1 S100A8 FBLN1 PILRA SUSD2 CD68 SEZ6 SCARB2 TRAF3 CAP1 REEP2 SELPLG EREG NTSR1 IL2RB EPOR OXGR1 PDIA4 GPR65 P2RY11 PTPRCAP EDN2 POPDC1 NTRK1 PTPRR C8G GPR20 IL4 SPPL2A PTH2R SLC46A1 OR2C3 AXL CD180 DCHS1 EBAG9 P2RX7 TIRAP ITGAL CDH1 ARSA MS4A6A CMKLR1 FCER1G NPFFR1 ADAM17 HSPB1 P2RY10 ADAM9 XCL1 WNT7A TGFBR1 NEO1 IL10 MUC1 TMIGD2 CNTNAP2 TNIP1 CXCR3 NCAM1 SLCO4A1 CD2BP2 EPHA2 FNDC5 TNF ICAM1 PROM2 BMP7 PROCR SCNN1B NFAM1 ADRB1 RPS19 TJP1 VCAM1 IL17RA FN1 CSPG5 HBEGF TNFRSF14 CD3G CSF2 ISLR2 ACVR1 KLRK1 C11orf24 ACKR2 CD27 CHRNA1 B2M CNR1 VSTM4 SLC26A4 GRIK1 CAV2 BCAM ADGRG2 KLRC1 CCR7 LAG3 GPR3 CD74 OGN GYPA DPP4 LEFTY2 TNFSF15 TMEM123 RPL13A SIVA1 LYST LPAR1 GRM7 REEP4 ANXA5 IRAK2 PEAR1 BMP4 MS4A2 OR2T10 CD96 ATP1A1 PCDH1 APOE IGDCC4 CX3CR1 ATP1B1 MICB LAMP2 ADAM12 GREM2 NT5E PKD2L1 F2RL3 SLC39A6 C1QTNF7 LRP1 OR2AK2 SLC1A3 SLC23A2 EDNRB SGCB RAMP1 M6PR FASLG TNFSF13B SLC41A1 DLK1 PODXL JAM2 PLPP3 LRPAP1 ESAM OR7C1 SLC37A4 IL4R ENPP1 CCND2 HSPA2 CNTF CSF2RB SORT1 CD226 CADM1 SLC52A2 ITGAV ANXA9 FCGR2A AMIGO1 ATP5F1B FCGRT TYRO3 EPHB4 STX4 OR52N1 FLT3 TNFSF10 CD82 GRN TSLP BMP6 ITM2B USP14 CD320 GABRD EPHA1 TRPV4 SLC16A6 PTPRG ITGB2 SYNJ2BP WFDC1

Column: 12859_2022_4817_MOESM5_ESM.xlsx-CombiROC_Mono-Unnamed_0
Caption: cell type and data set are provided in Additional files 1, 2, 3, 4, **5**  Additional file 5: Results of markers detection for HCA-PBMC dataset with sc2marker and other competing methods
Genes (78): PLAUR XPOT SCARA5 LGR4 TENM2 PCDH9 NUP85 SIGLEC10 THBD IL33R ADAM10 NECTIN1 TLR2 LIF INSR AOC3 TNFRSF12A DAGLA TGFB3 SELL SLC4A7 IL1R1 IL24 SLC8B1 PTPRU TLR4 SCNN1D CD40LG TNFRSF13B ICAM2 CCL19 LILRB4 TMIGD2 CDH2 SLC7A5 CNNM3 CIITA CD68 ARHGEF5 LAIR1 PDCD1 BSG TMEM123 LDLR PTAFR PCSK6 SLC16A6 GRIN2A TREML1 S1PR2 SLC11A2 ADGRE1 SERPINE2 KLRC3 TMEM25 P2RY8 C8B OR10G3 EPHB2 PRNP ITGAE P2RY14 ATP1B1 LEPR PIEZO1 TLR3 CCND2 PTH2R ROCK1 C3AR1 SEMA4C DDR1 KCNA3 OCLN THSD7A CD53 IL1RAP INTU

Column: 12859_2022_4817_MOESM4_ESM.xlsx-Wilcox_B-Marker_detection_results_in_Human_Cell_Atlas_Human_-BM_data_set_for_all_evaluated_methods; 12859_2022_4817_MOESM4_ESM.xlsx-Ttest_B-Unnamed_0; 12859_2022_4817_MOESM4_ESM.xlsx-MAST_B-Unnamed_0; 12859_2022_4817_MOESM4_ESM.xlsx-LR_B-Unnamed_0; 12859_2022_4817_MOESM4_ESM.xlsx-ROC_B-Unnamed_0
Caption: each cell type and data set are provided in Additional files 1, 2, 3, **4**  Additional file 4: Results of markers detection for HCA-BM dataset with sc2marker and other competing methods
Genes (1097): MRPL33 ADAM28 FAABTP EIF3G TLE4 GIMAP4 NDFIP1 SPCS2 CANX SEC61B VSIR IFNGR1 VMP1 GIMAP6 CDA BACH2 DRAM2 NEDD8 EVI2B CD302 PTGER2 STOM BCL2 HLA-DQB1 PPM1K KLF2 PTPN1 GBP2 PNRC1 ZCCHC7 WARS1 SULT1A1 CDCA7L CTSW PARP14 LCK NAPRT SWAP70 TYROBP CCND3 PLXDC2 TMEM167A ADGRE5 RPS11 CSTB C12orf75 RGL4 HLA-DPA1 BST2 FGL2 PRKCB TIMM13 NCOR2 EIF3M BANK1 MRPL41 CHP1 KLRB1 HNRNPAB TIMP1 EVL HERPUD1 RIC3 CLMB FLT3LG OSTC NAMPT TSPO SELENOW ELOVL5 PCDH9 COXFA4 S100B ATP5F1E MICAL3 LYL1 PGD SELPLG SRSF3 SP100 TXK LAPTM5 GMFG MYL12A TNFRSF1A NDUFA11 ZBED11 KLF6 MS4A6A MT2A MFNG MAPKAPK3 IFI30 RPS27 TSPAN32 TMEM258 OST4 SP140 BSG COX5A UQCRB LYAR HMGB1 RASGRP3 NCOA4 RPS26 IQGAP1 VCAN APOBR ASGR1 RASSF4 AQP3 PHPT1 TSPAN13 PHACTR1 TMEM154 COX7B EFHD2 CTSS PIM1 ALDOA LY96 ARID5B NOP53 SLC38A1 COX7A2 CFL1 GSTK1 DAPP1 DNMT1 MDM4 SPON1 RORA ARF6 CALHM6 VPREB3 POLE4 KDM4B EVI2A IFI6 TENT5C ZFP36L2 MGAT1 GZMK HNRNPA3 CD68 STX11 FCRL1 TYMP HSP90AA1 MICOS10 FCRL5 ACP5 SLC38A2 SERPINB1 FKBP1A BIRC3 STAT1 CEPT1 RAP1A CD300LF ELOB POLR2L POU2F2 TSTD1 ABRACL NDUFB2 RNASEH2B H2AZ1 ITGB2 LDHB PYCARD KCTD12 ITGAL TMEM50A TOB1 MGST1 ITM2C JAML CTSC NT5E SMIM14 ZNF467 NPM1 LILRB2 HLA-DQA2 CEBPB PARP1 RAB27A CNTNAP2 MATK CD79B CXXC5 S100A8 ID3 AHNAK ADD1 LMO2 MCL1 PRKCH IL4R PAX5 GNLY CD96 BEX3 SMAGP RBL2 STAP1 CTSB GNAI2 SERINC5 IFT57 TREM1 CD82 ARPC1B ACTR2 FGFBP2 TMSB10 RHEB TSC22D3 PPP1R14A CLEC12A LPAR6 LYPLAL1 CD53 CD83 CDC42 NMT2 CMC1 RIN3 ADA PLAUR UQCRQ FCGR2B CYSLTR1 SLC7A7 NOP10 TPST2 CYBB S100A12 SSR4 KLRF1 TC2N RWDD1 GSTP1 SCO2 HSPA4 JOSD2 DGKZ CMIP RSL24D1 CIMAP1B TLE1 VAMP8 MARCHF1 PIP4K2A SDCBP RGS18 RHBDF2 CALM2 PLBD1 DRAP1 SLIRP FCN1 KLRD1 RAB32 NT5C3A LEF1 PLAAT4 CST7 APLP2 S100A10 DUSP23 BCL11B HLA-C SNX2 S100A6 FCGR3A ANAPC11 FOSL2 EMP3 PIK3IP1 FCRL3 HLA-DOB RBX1 YWHAE BTLA HSD17B11 ARPC3 ODC1 DAZAP2 SNRPG PSTPIP1 TSPAN14 ITK CLEC11A RBMS1 RETN PXN CD37 TPD52 ATG3 SEPTIN9 ATP1B3 EHBP1L1 RNF166 RPS27L OTULINL CHD3 NOSIP ATP6V0E2 REX1BD TPI1 RGS2 PTPRE KIAA0040 SYNGR2 ATP6AP2 SUN2 SUPT4H1 GCHFR SH3KBP1 IQGAP2 IER3 GZMA C1orf56 GATA3 MRPL20 TAPBP RALGPS2 CAMK2D MRPL23 MARCKSL1 MZB1 TRIM38 GNG7 MACROH2A1 PA2G4 ARL4C RCSD1 ATP5F1D NDUFA1 TNFRSF1B ARHGAP26 HIGD2A KLRG1 CD300E CAPNS1 MYCBP2 MTPN LDLRAP1 RTN3 BTG2 CD40 LASP1 IFITM3 SH2D1A NICOL1 HBA1 LGALS1 HLA-DMB TXN ORAI2 SLC25A3 ATP5PD NDUFA13 FLNA SOCS3 ATP5MK MAPK1 LAMTOR4 RAB30 MIDN APOL6 RNF149 NDUFS6 SEMA4B FCRLA GUK1 IGSF6 ATP1A1 FBXL5 VPS29 ANAPC16 GOLGA7 AAK1 HNRNPA1 RASSF5 MLLT3 SP110 RTN4 GLUL SAMHD1 HLA-DQA1 STX7 MT1X IRAG2 GUCD1 IRF2BP2 CAPZB CLEC2B QRSL1 HDGF PLEKHF2 MYL12B SPINK2 SMARCB1 RAC1 TGFBI IL7R SH3BP5 TALDO1 PCLAF LYN PLEKHA2 CTNNB1 FHIT FAM43A SRGN THEMIS2 MTSS1 RELB FCGR2A STMN1 ATF7IP CD22 CPNE5 SUPT3H JPT1 CHMP2A SLC16A3 BLVRA GIMAP7 ACTB NDUFS5 TRAF5 RAB3D COTL1 ATP6V0B SLC31A2 RAP1B ITSN2 TCL1A COMT PGAM1 COBLL1 PCBP1 RPS10 IKZF3 ATP6V1B2 ZFAND5 AP2S1 SMCO4 EBF1 SPI1 UVRAG CSF3R ALOX5 SH3BGRL3 BCL11A H2AZ2 BRI3 ABCB4 MEF2C CHD9 OGA MYH9 GLIPR2 TCF4 TMBIM6 SSPN HCST MYL6 TUBA1B SNX22 DMXL2 LAT GIMAP2 GNB5 DSTN COX7A2L PSAP UBL5 DCK PPP3CA HLA-DRB5 ALDH2 GLIPR1 FTH1 ATP5MC3 APBA2 RCBTB2 PSME2 CD63 ENO1 RPS23 TMEM243 CYP1B1 C11orf24 PAXX ISG15 ANKRD13A IGFBP7 FAU PTAFR RUBCNL LRRC25 SLCO3A1 PLD3 LY86 UPP1 GLRX ISG20 SPOCK2 NCF2 COX6C PILRA PRDX2 SYNGR1 CSTA CD2 CHPT1 GNG5 BCL7A TNFSF10 RPSA TSPAN3 DOK2 HLA-DOA KIF22 CD36 BLVRB PRAM1 PDE3B METTL26 CD247 ATP2A3 PRKD3 AIF1 DENND10 IGLL1 RNF213 CD52 VIM SERPINB6 PKHD1L1 PLPP5 CD79A LEPROT LRRFIP1 BID CDC42EP3 GPR183 CALM3 TMIGD2 RPL13A LAMTOR2 CARD16 PSMA1 NRGN P2RY10 ERP29 PSMC6 CISD3 SPN MBNL1 PARP8 SULF2 NDUFB7 C1orf162 RGCC FOS MSRB1 MORF4L1 TYMS BTF3 CD27 FXYD5 CBX3 PAWR ARL6IP4 CHD7 RBP7 MEGF9 MNDA CD14 BIN2 ATP5ME AGTRAP LIMD2 STAT4 CFP CD7 CCNY RASGRP2 HBD BLNK RAB31 RFLNB LGALS2 INPP5D CA2 SMAP2 FGR ARID5A NEK8 CSK FPR1 ARHGAP24 HSBP1 PTP4A2 IVNS1ABP P2RX5 DPYD HMGN3 PGK1 MYADM LGALS3 KLF4 MAFB VAMP5 RPS24 NDUFB11 GAPDH SOD2 HLA-DQB2 RXRA TMEM160 RNASE2 ITGAM CAPN2 LTB MBP ASAH1 RPL23A SAT1 NDUFA2 PMAIP1 SAMD3 CD44 S100A4 DDIT4 CD24 ARPC5 NT5C HLA-DMA CAP1 CST3 LCN8 ARHGAP30 RHOG NIBAN3 TRAT1 UQCR10 SEC11A LRP1 DNAJB1 DENND2D ZNHIT1 COX6B1 CD3E CAMK1D CLEC4A SLC11A1 PIM2 GRN CD33 NSD3 GCA TIMM8B CFD GPR155 SYTL3 GIMAP1 HEXB ADA2 PDLIM1 MPEG1 NAA38 RAP2B RRAS2 SEL1L3 MRPL57 LARGE1 FTL TAX1BP1 FYB1 CKLF TLE5 TXNIP CA1 HLA-DRB1 UBE2J1 SNX29 YWHAB MSN CEBPD IRAK3 PICALM TTC39C JCHAIN CNR2 ATP5MJ CD19 GPX4 LBH TLR2 HNRNPD FAM3C SAMSN1 QKI NDUFA3 RGS10 CCDC88A PIK3R1 EIF3A HMGB2 BST1 NCF1 ADAM19 DERL3 ATOX1 HNMT CCND2 GNG2 PTPRC GLRX5 TNFRSF17 PPP1CC FGD2 NFKB2 SH2B2 TGFB1 CSNK1G3 RAN HBM GZMB GYPC LSM4 SNRPE TPM3 SPON2 KLF3 DUT H2AJ NQO2 CHCHD10 IFNGR2 AP1S3 CCDC32 MYO1F LITAF PGLS AIDA TMEM134 RPL18A ANP32B DYNLT1 LILRA2 ANXA5 PPP1CB TMSB4X CAMK4 LAMP2 TRABD2A EEF2 SARAF IL6ST M6PR ATP5MG ZFP36L1 WIPF1 REL LCP1 HIPK1 LIMS1 CTSD PRKCA ZNF385A COPS9 UQCR11 FCMR RBPJ CD72 POMP BASP1 IL17RA RNF125 H1-10 IL6R TNFAIP8 RAB7A XRN2 SERPINA1 TMEM123 BTG1 BBX RPL36AL SPATA13 POU2AF1 PPT1 LST1 SIGIRR TNFSF13B DNAJC10 GPX1 CCDC191 SORL1 STING1 FKBP8 TUBB HLA-DPB1 ANXA2 SPIB PLSCR1 EMB TNFRSF13C VOPP1 MPO H3-3A PAG1 LEPROTL1 IL10RA RHOA DNAJB9 CD200 CARD19 PNOC PET100 TMEM14C DUSP6 TLR10 SEC61G TMEM91 TMA7 CD93 SLC40A1 NDUFB1 CD8A B2M PRDX6 HSPA8 MCUB ATP5MF ITPR1 VMA21 AP1S2 ACTN1 LYZ CD99 COX8A PKM CLEC7A PECAM1 HBA2 GRK2 AOAH MS4A1 MBD4 CPVL APMAP RHOB SELENOF LAT2 ROMO1 RASSF3 CREG1 PPP3CC SEMA4D NDUFC2 ARPC4 CPPED1 TNFRSF25 IFITM2 PARP15 PSMB3 MPC2 FOXN3 BACE2 HHEX AHSP CCL4 HMOX2 HVCN1 HDAC9 TBXAS1 APOBEC3C ITM2A DUSP2 BCAS4 RPS5 TNFAIP2 HSPB1 VPS26B CNFN STRBP CITED4 JUN RPL8 CDC25B MARCHF9 IFI27L2 GSTO1 SCGB3A1 CCL5 PPA1 HLA-DRA ISCU ARRB2 CELF2 STT3B ZAP70 SEC11C TPT1 CLTA PRDM2 HBB H4C3 PSMA7 PPP2R5C PKIG ANAPC15 NINJ1 MAP7D1 S100A9 CD6 TCOF1 GAPT MS4A7 NKG7 IPCEF1 TNFRSF13B TNFAIP3 SNCA GNAQ GGA2 METTL9 METTL8 ZEB2 TECR OXNAD1 RHOH GRAP2 SNRNP25 STMP1 OGFRL1 SNX3 BLOC1S2 CLEC4E NFKBID CLTC SF1 JUNB STXBP2 SERF2 OSBPL10 FES TSEN54 IRF8 TCEA1 DPYSL2 ZNF791 FYN RCAN3 ABI3 CD40LG NPC2 FCER2 C12orf57 CSF1R RABEP2 DEK SLFN5 ATP5MC2 CYTH1 PBXIP1 LILRA5 LTA4H IFI16 EZR AIM2 FKBP5 TMEM219 CLIC3 CD8B TFEB SF3B5 CXCR4 CD74 PFN1 YWHAH CD3D MGAT4A PITPNC1 PDE4B IRS2 PSMA4 AFF3 CD1C ACTG1 GNS IL32 SYPL1 KLF10 PRMT2 DDX3X RNF130 DDAH2 KIAA0930 EIF4EBP2 NUCB2 TKT C5AR1 PRDX3 C19orf38 HACD4 ENY2 ARMH1 LILRB3 NCOA3 NUP214 LRRK2 BLK CMTM3 RAB5IF SATB1 CITED2 TCF7 ADK GZMH TESPA1 FCER1G ETHE1 TIMP2 MAL ATP6V1G1 FBLN5 PTPN6 ZYX WDR1 FCRL2 CCR6 CYB561A3 APPL1 CTSH LDHA ADISSP ANXA1 SMC6 DBI TMEM156 RIPOR2 FCGRT NSG1 CTSA EAF2 NDUFB9 CCNG2 PRELID1 DGCR6L MPST LCP2 COX5B S100A11 ATP6V0E1 CALM1 ITM2B GZMM SOX4 RPS8 CD4 CD3G SLC2A4RG P4HB PRF1 ID2 TPP1 LSM10 TRABD CCDC50 ICOSLG LRRN3 RPL22L1 EIF4EBP1 CORO1B SEC62 CIRBP STAG3 CRTAP PAK1 MGST2 CSF2RA NHERF1 PNISR CD180 CASP1 BTK

Column: 12859_2022_4817_MOESM4_ESM.xlsx-Wilcox_T-Unnamed_0; 12859_2022_4817_MOESM4_ESM.xlsx-Ttest_T-Unnamed_0; 12859_2022_4817_MOESM4_ESM.xlsx-MAST_T-Unnamed_0; 12859_2022_4817_MOESM4_ESM.xlsx-LR_T-Unnamed_0; 12859_2022_4817_MOESM4_ESM.xlsx-ROC_T-Unnamed_0
Caption: each cell type and data set are provided in Additional files 1, 2, 3, **4**  Additional file 4: Results of markers detection for HCA-BM dataset with sc2marker and other competing methods
Genes (1520): PNISR LDLRAP1 PAK1 ANXA4 APOC1 RNPEP CSTB LILRA5 FHIT VAMP2 ZFHX3 EVL IGLL1 TMT1A NIBAN3 FABP5 SF3B6 PLEKHO1 SLC43A2 CD4 RPS28 ZNF106 GSN DUT HEBP1 CENPF RASA3 RPL31 CTSW DNAJC15 PPT1 SLC25A5 MT-ND4 REEP5 CORO1B MAL ASF1A DICER1 IL7R TMEM170B MZB1 RNF181 ST13 RPS4X YWHAG SLC39A3 PTEN TRAF3IP3 BMP2K CEBPA IDH2 LGALS9 PLEKHA2 MIDN IER5 RAB31 P2RX5 MPHOSPH8 CYTIP CDA SATB1 CLIC3 DENND2D FCER1A ACTN4 HEBP2 CST3 BCL11B AHSP RPLP2 RPL35 EML4 SNRNP25 KLRG1 ACTG1 CYBB PKIG S100A11 FCN1 FYN TMEM204 NMT2 RPS5 MKI67 FGL2 ARID1A NPC2 TGOLN2 LGALS2 NOSIP NUDT1 S100A10 EEF1A1 TFDP1 SMAP2 MCEMP1 UHRF1 TIMP2 MPC2 ZFP36 TESPA1 HBD KCNE3 TRIM38 CDK6 GOLIM4 TNFRSF1A AGPAT2 CSF1R CREB5 AK5 RAB27A MT-ATP6 NEDD8 CCSER2 MPP1 TBC1D4 TBC1D10C VIM VAPA ORAI3 CRISPLD2 ATP5MC3 UQCRC1 ROMO1 MNDA RPL22 PRKAR1A CAST CTSZ TNFAIP3 PTPN6 CCND3 H3-3A SPINT2 MYDGF SCPEP1 FKBP2 PGAM1 PRAM1 BAX RNF144B LILRB3 LEPROT MT-ND5 PARP14 H3-3B DAPK1 IFI27L2 IFT57 FIBP CNPY3 CALHM6 BNIP3L CD96 SNX10 TESC FOSB UQCRQ PPP1CA CAPNS1 CD69 POU2F2 HM13 BCL7A MBNL1 G0S2 CREG1 CD28 CD83 WARS1 BRK1 SH3BGRL3 FOXP1 RPL9 JPT1 POMP FCGR2A TSPYL2 GRAP2 ABLIM1 SLC15A4 FCRLA SNRPN TMEM154 ABHD2 IFI16 ETS1 ATP6V0D1 CNN2 SPCS3 NAGK ERGIC1 GPX4 S100A8 MIEN1 AHCYL1 TSPAN3 PDE3B PSMA4 SULT1A1 CD24 CHST2 VCAN EIF3E DNAJC4 TMC8 KLF10 CD300LF TNRC18 PDXK LY9 RRBP1 CTNNBIP1 HLA-A HMGB2 NDUFB2 CD40 HLA-DMB PCLAF TMIGD2 FCAR NSG1 RPLP1 CRTAP ATP1A1 HMGN3 TIMM13 ADA2 BNIP3 IPCEF1 RTN3 KIF13A GLUL YBX3 RHOC ARAP1 CLTC RHOH HCK RPL30 MT-CO2 RPL18A TMEM219 H4C3 CASP1 ATP5ME GRK2 ANP32A AGO4 AIF1 STRBP RPL13 RBM47 EREG LAPTM5 KDELR2 RPL23A STAT4 RNF149 GAS7 S100A12 STK17A GIMAP7 C1orf162 CXXC5 KLF4 SNX27 XRN2 COMMD6 SLC2A6 RPS18 HNMT CTNNA1 GPBAR1 SUMO2 TNFSF13B DBI HOPX RAB7A BID MTDH TNFRSF13C ADCY7 ATP5F1E TMC6 TXK ASAH1 RPL15 SGK1 ATP5MF ITK CD8A UNC119 ATP5MC1 NCF2 CDC42SE1 TUBA1A GSTP1 ATP5MJ DUSP2 SWAP70 LEF1 CUX1 GNG7 MGST1 HBA1 TKT AP1S2 DDAH2 PDIA6 YBX1 TNFAIP2 EIF3M TMSB10 FAM178B TACC1 DPYSL2 RHOQ C1orf56 ERP29 ARHGAP45 STAT2 TALDO1 YWHAZ EPHX2 MRPL52 SLC11A1 PLBD1 RILPL2 NDUFC2 TSPO ANKRD12 GRB2 RPL11 STX11 TUBB4B OAZ2 PIK3IP1 RAB3D IL10RB SCIMP CMPK1 GCA SARAF LRRK2 MPEG1 AAK1 RPS14 SHKBP1 PRDX5 MGAT1 ZFP36L1 B2M SPTSSA CTSS RPSA BTK CYBA GNAS RGS2 SRSF9 LILRB4 RPL24 CYB561A3 COX5A SVIP PDLIM1 SELENOW SIGIRR TMBIM6 VPS29 LAMTOR1 EEF1B2 ATP6AP2 PLXNB2 SKP1 PCBP2 SYNGR2 PDCD6IP IL13RA1 GNB1 P2RY13 S100A6 ATP6V1F TECR IL18 MEF2A TAPBP ACTB RXRA QPCT SPON2 BLNK KIF2A TUBA4A PRCP CHMP4B RPS27 PPP1R14A STXBP2 FGFBP2 RPS13 ATP6V1B2 PRKCD EIF4EBP1 C19orf38 UBXN11 ANAPC16 CCR2 CFD HBB RNF13 STMN1 LYPLA1 SLC31A2 DDT ALDOA TASL ID2 FCGR3A MCM5 S100A9 MS4A6A EIF5A DOCK2 RPS6KA4 CEBPD SNRPE MIS18BP1 S1PR4 PLXDC2 CD247 RETN OPN3 SNX3 SMC1A RPL36AL CYLD MGST2 NDUFA13 ITM2C HLA-DPB1 COX17 BTN3A2 SERF2 PPIA GNG5 SFT2D2 SEC14L1 IRF2BP2 ATP5MC2 PHACTR1 B4GALT1 CD72 HMGA1 STX10 OXNAD1 ENO1 ALDH1A1 ARPC4 CHCHD2 SELENOM ALOX5 MANBA TUBA1C CD74 SMS RPL13A CSNK2B GYG1 IRAK3 HOOK3 SNRPD2 ARHGDIB TCF7 TXN TCOF1 CPD ORAI2 VNN2 SPG21 ATP6V1A PECAM1 GZMK PPP2R5C PPP1R2 ELOVL5 PLAUR CCR7 CDKN2D RPL19 SAT1 MOB3A ATP1B3 NDUFB1 APP EIF6 TRAT1 NAGA CYRIA PRMT2 IMPDH1 USP15 PHPT1 IVNS1ABP NCF1 TC2N PIM2 CTSC IER3 PSMB2 CAPZA1 PTPN18 BIN1 TLE5 HMOX1 SEPTIN1 HSD17B11 CD33 ITGAX AHR TIMM8B HHEX TOP2A COX6A1 RASGEF1B SH3BGRL UQCRH WDR83OS DBNL TGFBI RNASE6 ZEB2 TSHZ2 SH3GLB1 PTPRE NDUFB11 DUSP22 HLA-DQB1 SCGB3A1 TPP1 DENND10 GSTO1 RPL10A PLEC CSF3R SH2D1A CALR DHRS4L2 ABHD5 SKAP2 CALM1 RPL35A DDX21 FYB1 OTULINL RPL4 MTMR11 NAMPT FCER2 CSF2RA CD37 LAT RHOB CD302 VDAC1 CD27 PARVB IMPA2 CD44 S100A4 RAP2B CCNG2 TLR4 AZU1 IRF8 CD163 WDR11 TSPAN13 SIRPB1 UBE2E2 NKG7 RGS18 BTG1 FTH1 CALM2 LMNB1 CD3G VPREB3 ARF3 PTPN4 CAMTA1 STMP1 ATP6V0E2 MGAT4A FAM107B NDUFA11 TPI1 SRSF5 BCL11A RNASEH2B PLIN3 MCL1 MTHFD2 COTL1 MBD2 GLRX5 BCL6 TTYH3 GDI2 LAT2 CD68 ACTN1 GZMA CAPZA2 PRDX3 TXNDC17 PLAC8 STAB1 STMN3 GNLY PSMB3 ADAM17 CAMK1 ACTR2 CARS2 LSM10 ARHGAP24 RPL38 NCOR2 CCNG1 IRF7 TLE4 ATP2A2 TCF4 PAK2 IFI30 MRPL28 TYMP CTBP2 CLEC7A CTSB RPS16 AFF3 SERPINB1 NFAM1 UBR4 ANXA2 CYP1B1 CKLF ASGR1 MT-ND3 TTC39C ARRB2 ARPC2 TYMS ARID3A BLOC1S1 TAGLN2 AP1B1 HSPA5 IFNGR2 CD48 MFSD1 MAPK1 AHNAK CD3D OSCAR FCMR HLA-DRB1 CHP1 ADAM19 CSF2RB GRK3 CMIP RPL32 EMILIN2 ACSL4 SLC2A4RG GPX1 KCTD12 NADK EIF4EBP2 LPGAT1 CD40LG LGALS3 BST1 HSPA8 HVCN1 DGKA UQCR11 SSR2 SLC6A6 TBCC BRI3 KLF2 MAPK14 SLC71A2 DAPP1 DUSP1 LAMTOR2 FOS HNRNPC CCDC50 HCST NOTCH2 ZAP70 IGFBP7 TENT5A AKR1A1 ELOB PBXIP1 RSL1D1 TUBA1B FGD2 SEPTIN9 SLC25A37 RPL36A MT2A FGD4 LYST PIM1 BASP1 HLA-DRA SFT2D1 NDUFA2 CCNL1 GIMAP1 CD63 ORMDL3 TREM1 CD14 UQCRB RNASE2 APLP2 HERPUD1 DPYD HMBS CSTA IRS2 MACROH2A1 COX8A C5AR1 ANXA5 SUN2 COPE CCT6A EFHD2 RPS3 TMEM91 RPS10 PRELID1 AKIRIN2 GASK1B TMEM205 SPOCK2 HACD4 TNRC6C G6PD ATP2B1 SKAP1 ETV6 SNCA NUP214 PSMA7 FLT3LG CDC42 NDUFS6 CD79A MS4A7 CHD9 GZMM TRIP12 LDHB IL17RA VAMP3 ADPGK RNASET2 RPS27A MYH9 RPS8 FBLN5 HLA-F CA2 LASP1 EVI2A MYO1F OSTF1 CXCL16 PICALM ALYREF BIRC3 SET QSOX1 CKS1B RBBP4 LY86 FUOM SNRPB LAMTOR4 HSBP1 LRRN3 CD79B HNRNPAB PRDX1 RPL14 CHMP2A TPM4 NUMB COX6B1 GLIPR2 WDFY2 LILRA2 GYPC TCL1A ENTPD1 DENND3 STARD7 TMPO TIGIT PLEKHF2 SEC61G PLP2 HMGB1 CAPG CMTM6 FOSL2 PSEN1 ACSL1 MEGF9 NMRK1 HIPK2 CAT ZDHHC20 PRDM1 CD19 GRN ANAPC11 DDX3X SYNGR1 RPS24 TMEM258 SELPLG CIRBP NAPRT TMBIM4 SRSF2 NFKBIA FLOT2 GAPDH KLRF1 CTBP1 HIF1A RETREG1 RAC1 FKBP1A DMXL2 NAA38 TCIRG1 NRGN PRKCB GAA PSMB6 ARF6 NOP53 PREX1 LTA4H CX3CR1 ITM2A ATM MCUB BST2 BUB3 PLPP5 ADAM10 LGALS1 PELI1 CYC1 EHBP1L1 RAB32 KIF22 ADIPOR1 SSH2 CKAP4 NUDT16 APPL1 BAG1 ARPC1B FBXO7 RPL7 GABARAP HLA-DQA2 SERPINB8 DYNLL1 KIAA0930 ACAP1 TMEM160 UBE2D1 TPM3 SH3BP2 RTN4 MYADM H2AZ1 PLSCR1 MTPN HBA2 INPP4B RPS19 EVI2B PRKACA ITGAE CIMAP1B EIF4E2 TOMM7 RPL3 ATP5F1B TSEN34 CORO1C LCK LYZ ARL4C BLK RPL27A RASSF2 GNAI2 GIMAP4 PRKCH HNRNPU RPL41 PLEKHA1 SNAP23 KYNU APOBEC3C HLA-DPA1 LYL1 UBE2C JAML TIMP1 SEL1L3 IL2RG RANBP1 VMA21 HLA-DOB AP2S1 MBOAT7 CCDC66 SIRPA CDC42SE2 SIGLEC14 CD52 MPO CPPED1 COA3 RPS3A TTC19 LSP1 LILRB1 SERPINA1 PRMT2IP VCL PAG1 SRSF8 PGK1 RPS12 DDX24 CDC42EP3 LITAF SYNE2 SLFN5 CRBN RPL10 SOX4 SLC12A6 VMP1 OCIAD2 CYTH1 ADAM28 RBPJ RPS15A CEBPB CHPT1 ATP6AP1 HSP90AA1 SLIRP PDCD4 NCKAP1L PCNA GALNT1 BLOC1S4 DNAJB1 MT-CO3 MED13L ALDH2 LILRB2 CLIC1 SH3YL1 MAFB CAMK4 RPL36 TOP1 PRKDC ARHGAP15 NDUFB5 ISG20 JCHAIN JARID2 HNRNPD RORA HIPK3 RPL21 CLEC12A REL MT-ND4L DOCK5 TFEB WSB1 ROGDI TNFRSF1B RPL5 CLEC4E SLC7A7 PIK3R1 EIF4A2 RIN3 CTNNB1 COX6C HNRNPA2B1 RPS29 CXCR4 UBE2R2 EEF1D ARPC5 EEIG1 RP2 CD7 POLE4 BRI3BP NAIP POLR2C PIK3AP1 SAMHD1 COX5B RESF1 PRF1 GPR183 ATF4 FAM120A DRAM2 PLXND1 AGFG1 ERCC1 PPP1R14B APBB1 CDKN1B RCSD1 CTSD OSTC HLA-DMA ATP11A CHLSN UQCRFS1 SIRPG CD1D SLC25A3 HIGD2A ITGB2 RBX1 LAMTOR5 SEC11A PSAP MAP3K1 PPP1R9B KLRD1 CKS2 TLR2 PHC2 TGFB1 SCO2 RPL22L1 GNB4 ADISSP ATP6V0E1 CHCHD10 PCSK7 CD22 HLA-DQA1 EMP3 SERPINB6 PYGL PTBP3 MAP2K3 CDCA7L TMEM167A HDGF THEM4 BNIP2 IFITM3 PTP4A2 MZT2A SPN MYO9B LACTB CD300E TBXAS1 PLAAT4 SRGN TOB1 CCDC88A CPVL MTCH2 LYN PCBP1 RPS15 ARL4A SLC25A45 PLD4 PET100 HK3 CSK TRADD NAP1L4 LYAR SLC15A3 CCNY EVI5 SIT1 RHOA TFRC TET2 IFITM1 MSN SH2B3 TUBB CARS1 IL16 JUNB VPS35 SFPQ AGTRAP ALDH3B1 DERL3 PITPNC1 APAF1 LBH RPL17 RPS2 MOB1A CHURC1 HMGB3 NUDT3 HEXB RGCC ADD3 CLTA IRF5 BIN2 LTB HBM COX7B SPINK2 ATOX1 CARD16 ADAM15 RPS20 RPL6 GRINA LY96 EIF3A CA1 RGS19 METTL9 MPST GATA3 RPS25 RPS6 COMT SF3B5 PFN1 PGD MAP3K8 SDCBP PLD3 MT-ND1 ARHGEF1 GTF2I NELL2 STK4 RALB LRRFIP1 COX7C CCPG1 PTTG1 DAZAP2 ENY2 MRPL23 RPS7 CLEC4A SPIB CD2 RBL2 YWHAB GLIPR1 SHOC2 SEC61B CCR1 WASHC4 NFE2 SERP1 ALOX5AP HIPK1 TNFSF10 AURKAIP1 PLEKHB2 FAM91A1 SPI1 GZMB C9orf72 HNRNPA3 MFNG LENG8 HNRNPL TNFAIP8 CHD3 ADAP2 CYB5R4 RB1 PTAFR PYCARD PKM RPS23 GNAQ S100B BANK1 RASGRP1 PTRHD1 ZNF593 RASAL3 EIF4G2 TRMT1 RPL18 RNASEH2C SMIM14 SLC16A3 H1-0 DUSP23 PTPN12 PRR13 ZNF385A ZYX AQP3 SOD1 KLF6 RPS21 CFP SMCO4 RGL4 PTK2B SULF2 RNF141 TMEM14C HMGN2 VSIR SLC38A2 HLA-C SNF8 FTL LRRC25 THEMIS2 RCAN3 RPN1 CHCHD5 SNX18 CATSPER1 RPL34 GPCPD1 MS4A1 POLR2J3 VAMP8 RNF135 KLRB1 RASSF4 DDX6 SUB1 RAB11FIP1 ZNF467 FCER1G DDIT4 MAP3K11 RGS10 EAF2 BSG TPPP3 SCAND1 CD8B NONO SCML4 DOK3 NFKBIZ IFNGR1 PSIP1 SUMO3 ATP6V0B ACAP2 CD86 TZMP1 CYRIB OAZ1 H2AZ2 CD36 TM9SF2 NCF4 SMPD1 TFEC INSR RHOG FLNA DUSP6 TLN1 HSP90B1 PPP4C ATG3 CFL1 SYK DDX17 OS9 MYL6 SEPTIN6 SETX CD3E AOAH GRAMD1A CDC25B SLC66A3 BLOC1S2 MYL12A RAB5IF TBC1D9 SLC25A6 SOD2 TMEM123 NDUFS7 MYB CLEC2D MED10 OGFRL1 C12orf57 UBA1 P4HB SERINC5 PILRA APBA2 N4BP2L2 PPP3CA RNH1 HSH2D NRIP1 CD5 HMOX2 ANXA2R LILRA1 STX7 NCOA4 TIMM10 CD6 SUSD3 MARCHF1 SLC44A1 SSR1 RBM3 CD164 IQGAP1 RNF130 GAPT PPP1R15A ZNHIT1 ANXA1 CD55 POLR2L SSR4 LST1 UBE2J1 DNAJC10 GCC2 TSTD1 NICOL1 PLEK SLC38A1 GNB2 AREG YWHAE HSPB1 FGR CD300A NIPSNAP3A MSRB1 BLVRA MAPKAPK3 RALGPS2 TNFRSF25 HLA-E GPR171 FAR1 QKI PARVG C9orf78 BEX2 RPL37 UNC93B1 LAMP2 ZFAND5 RBP7 MAT2A MARCKS ATP5F1C CHMP7 IL32 TYROBP BLVRB DDX18 NPM1 MAP3K2 ANKRD28 APOBR ZFP36L2 ARPC3 CANX FES MEF2C AMFR TRIOBP RCC2 MRPL12 TP53 ATP5F1D NOP10 HDAC2 LCP1 DEK HCLS1 GNA15 MT-CO1 CLEC10A TRABD2A KCNK6 SPTLC2 EIF1B LMO4 GLRX TNRC6B ARHGEF40 NBEAL2 PABPN1 SEMA4A CD93 CIAO2A NDUFB7 RAB10 PPM1F CTDNEP1 FCGRT CWF19L2 MSRB2 HLA-DRB5 FPR1 PHF1 SAT2 FBXL5 SSR3 ADGRE5 SNX2 CRIP1 CTSH SUPT3H CCL5 ANKRD13D TCEA3 AKTIP GNS ATP5PB ITGAM THEMIS RHOF SFXN1 NDFIP1 LAPTM4A SNRPD1 TMEM63A CTSA LEPROTL1 TXNIP PRKCA H2AJ PGLS NREP LSM6 NME4 PRSS57 JMJD1C NR4A2 ATG16L2 OPTN FMNL1 VASP MXD1 SUPT4H1 HSPA1A LRP1 ATF7IP2 IGSF6 PMAIP1 LMO2 RPL27 NUCB2 LTAP1 JUND CFAP36 PASK ODF2L YWHAH
